Paper: PMC6805014
Source: Rummagene, which extracts columns of genes from supplementary tables. Genes are given as human symbols even where the study used another organism, and not in the table's order.

Column: pntd.0007764.s003.xlsx-RRup_RRvsNR-up1_2pval0_05_RRvsA-ensembl_id
Caption: 193 genes were downregulated during RR in comparison with BR and AT (Fig 1A, **S3**)  1017 RR upregulated genes.Excel spreadsheet.(XLSX)  Click here for additional data file
Genes (1005): EXOC3L1 IGF2BP3 CRIPT MYOF FAXDC2 PSTPIP2 SCARB2 TMSB10 CTSL ABCG2 NBN APOL3 SNRPG BATF HJURP SCCPDH VBP1 GPR65 MT1F IFIH1 ALKBH3 FZD5 KYNU DCTPP1 RPS17 HBA2 METTL18 S100A8 CEACAM1 TMEM141 UGP2 BTF3 BANF1 NT5M TK1 ATP6V1E1 MBNL3 NRN1 CWC15 GGH RAD51 STOM RPL24 ATP6V1D RPL22L1 CMPK2 CUTC MRPL23 EXO1 SLC6A9 FRMD3 SH3RF2 ESPL1 NDUFAF1 RMI2 COA6 ORC1 CD59 EMC9 DCAF12 ARV1 CMC2 CHCHD2 C9orf78 RARS1 TMEM60 YBX1 KRT1 CCNB2 DLGAP5 MYL12B PRKAR2B COX5B RNASE2 PF4 GTSE1 BIRC5 GCH1 XK VAMP3 MRPS14 CISD2 MKI67 COX7B FAHD1 CST3 MRPL47 TMEM106C RUMY2 C14orf119 POLR1D PSMA5 NUP37 RWDD1 UBE2L3 NDUFA1 GYPA GLRX5 PRDX6 SRI MITD1 STK3 UBL5 SAP18 MYDGF TYMS LY6E HDGF POLE4 RPL21 BPGM MRPL36 PSMG2 FKBP8 RBM38 SHLD1 HBB CLEC4A C3AR1 BRK1 NEDD4L MTIF3 PPM1A TPGS2 MRPL13 C2orf76 PARP14 CDC6 GTF2B CKS1B MRPL58 LYSMD2 S100A4 CIAO2B NDUFA12 GTF2E2 MAP10 FAH STMP1 LSM10 IFI6 SCARF1 H2AJ TASL TWF2 SMIM24 SMIM20 PDCD1LG2 NAA38 TGM2 SNCA PSMC2 GBP5 MYL6 MIMS2 TMEM126A SLC1A5 ARLN OASL IFIT2 ASCC2 COX6B1 MIEN1 AHSP CLIC1 MYCBP ITGB5 RAD54L GSPT1 UBXN6 KNL1 RSAD2 CATSPER1 RPA3 CREG1 NMI PSMB2 EIF2S1 STAT2 CDC20 HAUS1 TRIAP1 ALG14 TOMM7 GYPC CYB5A SNAPIN LIPM RPS13 ECSIT TYMP ESPN C1QB GBP2 SELENOH DCUN1D5 C4A OST4 RNF181 KLHDC8A GPN3 RPL41 DOHH ROMO1 CHN1 MYL6B LSM6 RPS9 ACHE ALAS2 MRPL27 GNA12 SNRPE SP140 RETN UQCRB TAP1 POLR2L NDUFS5 TRIM10 FFAR2 EMID1 OAS1 CENPA ST6GALNAC4 FEZ2 PLEKHO1 TNS1 NRGN TMEM205 PLRG1 AIM2 SPSB1 DMTN UBE2S COX17 ANK1 GMNN FUNDC2 APOL1 RPL9 RAP1GAP ESD TENT5C PMVK GUK1 CYCS FCGR1A MAIP1 TRIM22 UQCR11 ATP5PF TNFAIP6 PSMB1 OMA1 BLOC1S1 PIN4 APOL4 SPTA1 GMFG PSMG1 GPR84 COQ5 TUBB2B CAMP MRPL57 CMTM2 ABRACL HMGN2 TIMM10 PFDN5 ATP5MG ZMAT2 GRAMD1B SMCO4 BBOF1 ATP5PD GYPB PGRMC1 CTNNAL1 ZDHHC19 RPIA RPS29 NDUFB10 SEM1 SRP19 NDUFAF2 PI3 LBHD1 GSDMD CDT1 KANK2 RPS15A MRPL39 SSNA1 RIGI COMMD8 CDC45 CDCA7 ETFA RAD23A MT2A CETN2 GIMAP2 IFI44L MCM4 RPL36AL SUCLG1 DYRK3 GFUS TNFSF13B RTCB DHFR2 ODC1 SDC3 DGUOK OPTN ANAPC13 RIOK3 CALHM6 BUB1 PPP1R7 LHFPL2 PSMA7 RPS11 PARP9 ACKR1 YBEY HBA1 OSTC SMOX LTBP1 ETHE1 JTB OAZ1 C18orf21 PIGC DRAP1 CDC25A CCRL2 PPA1 TCEAL8 NDUFB9 CKAP2L RNASE3 CHCHD5 TMC5 PSMD10 SLPI PSMD14 GLRX3 HSPB1 MRPL51 ATP5MK GTF3C6 FFAR3 GPR146 CHPT1 UQCRH MS4A4A PGGT1B AP2S1 FCER1G SPTSSA SEC11A CLU TUBB2A TMEM59 NEDD8 SNRPD2 RPP25L ELOC RPS12 TMEM219 ZWINT EIF2B3 SEPTIN4 DOK1 EGF NDUFB6 BLOC1S2 SPARC SAMHD1 GINS2 COMMD10 DYNLT1 MARCHF2 C1orf122 RHOBTB1 MYL12A PSMB5 S100A10 COXFA4 ATP5MC3 KPTN DPM2 CCDC12 PLAAT4 CENPE PDZK1IP1 FKBP1B ITLN1 CYBB TESC LSM3 STX8 CIRSR MKRN1 PSMC1 CETP EMC2 PRDX4 C2 FECH ANAPC11 CCDC43 FUOM ATP5F1C CEP55 GNG11 USP18 TIPE2 BST2 STAC3 SSBP1 LGALS3BP GSTO1 PF4V1 MRPL11 DEPDC1B RAB34 ASGR2 MAGOH ESCO2 TNFSF10 CIAO2A AQP1 SAMD4A ETV7 STRIP2 SPATS2L C1D RPL39 IDO1 RPF1 CDK1 P2RY14 AKR1A1 PLK4 IL18 RPS24 SEC61B H2BC11 BLVRB AIF1 MRPS11 RNASE1 CSTA MZT2B NDUFAB1 CD52 NDUFB1 POLQ COX7A2 MPC2 MIIP RAB3IL1 PCMT1 HMBS SYF2 ISCA2 HPF1 CA1 DAPP1 TCN1 SERPING1 RAB32 COMMD4 VCF2 ISG15 LGALS3 S100A9 SAC3D1 FABP5 IGF2BP2 PSMB6 DEPDC1 PRDX5 IFIT5 MMADHC TXN2 SDSL TMEM14B ELOB GBP1 EPB42 CLNS1A TAL1 YWHAE PSMB4 COA8 IFI27L2 TRIP4 FEN1 COX6C KEL PSMA1 ASGR1 MRC2 WARS1 GUCY1A1 HAVCR2 BPNT1 NAT1 UBE2F EIF4EBP1 TOP2A S100A12 PTMS SPC24 TMCC2 FERRY3 WDFY1 DPY30 BATF3 TMT1B SNRPF BCL2L1 SDHC DPM1 DRG1 ANO5 CKS2 SLAMF8 PPBP TXNDC17 MAP3K7CL FGL2 GTF2F2 HAGH PSMB8 RCN1 DPCD STYXL1 KIF23 RPL35A HMGB3 DAD1 NPRL3 MELK ZNF622 ATP5MF CMBL PSME1 MGST1 MRPS18A VWCE TMEM256 DSCC1 ANXA1 POLB NPC2 APOL6 RANBP10 MYL4 PRR11 DCAF6 GIMAP7 TPRKB GLRX2 TDRD7 IFITM3 HERC5 SLC6A12 TCN2 ROGDI C1GALT1C1 TRIM69 COL8A2 COPS9 SLC4A1 PYM1 COPS4 TRAFD1 PFDN2 DLD RGS6 IL1B COX5A BOLA2B PCNA EMC3 OBI1 TMEM101 DNASE2 COX16 MSRB2 BCAT1 CLEC2B SFRP2 IFIT3 SKA3 LRR1 GINS1 HINT1 PARL ORMDL2 NUSAP1 MCTS1 STAT1 NFIX MRPL22 SUCLA2 PYCARD GPX1 MRPL15 CLTA SVBP CES1 NCAPG UBE2N RGS10 SLC25A39 MKKS CTSE LY86 CENPW HBZ TRMT112 GBP4 EVI2A FBXO9 MRPS33 BCCIP GON7 XRN1 RNF10 UCHL3 RUNDC3A ATP6V0E1 CAVIN3 KIF18B UROD TPX2 NUB1 CHCHD1 UBE2L6 DNAJA1 SNRPD1 LYSET IFITM1 DNAJC15 PARP11 FBXO7 IFI35 RBMX2 GMPR C1GALT1 MED31 MYL9 SOX6 CBR1 ERP29 PCGF5 C1QA SMTNL1 BUD31 HEBP1 SAMD9L C4B CDKN2C IL27 CDC26 PSMD4 KDSR CNDP2 KIF15 CCNA2 PLEK2 THOC7 BABAM1 PSMB10 FAM32A ACTR10 CYB561 SMIM1 ENSA MRPS28 SERPINB2 KLHDC7B RNASEH2B OR2W3 PRDX1 NUDT1 CALM2 PBX1 ATP5PB BCAM COX7C SS18L2 TIFA STIL UQCR10 TMEM86B MRPL44 JOSD2 PBDC1 PDCD10 GCHFR GTF2A2 B2M YBX3 MRPS7 NQO1 PSMA4 ASPM RTRAF KGD4 NT5C3A CASP1 SF3B5 TMEM258 BLVRA VRK2 IGBP1 NDUFB3 EID1 KCNJ10 HIGD2A MCM10 HMGCL LGALS1 KARS1 ATP5ME ZCRB1 FAM111B NDUFB7 OAS3 MRPL33 NDUFA8 PCLAF MTHFD2 YPEL4 CDCA2 TMEM158 POLR1H LIPT1 E2F2 NOP10 SLC38A5 RTP4 NDC80 PLSCR1 DRC8 MT1E PAGE2B UBA52 CA2 EPSTI1 PROS1 HEMGN LY96 SHARPIN SRRD RNF14 HDAC8 SMIM5 MRPL14 ATP5PO TMSB4X CHMP5 WASHC3 ELOF1 FLVCR2 COX14 KIF18A CDC25C FAM89B TXN PTPRN STRADB TSPAN5 LYL1 PSMB9 GPR42 POLL TLCD4 FBXO6 NDUFS4 IFIT1B ANXA2 CUEDC2 TEFM ASPHD2 AP1S1 RFXANK DECR1 CASP7 ALDH5A1 TREML1 HIGD1A PARP10 KIF11 TXNL4A COA3 GLRX RAN MED18 FTL CDCA5 NUCB1 CLSPN ATP6V1G1 RRM2 BAG6 MXI1 TNF ACAT1 CCNB1 NCAPH APTX GADD45GIP1 NENF ARHGEF37 PTRHD1 COX8A ATG3 SESN3 TBCA ACOD1 RPL39L ATF5 AIDA PLGRKT GP9 SNRPB2 SERF2 LRMDA PTTG1 PFDN6 SMIM19 KIF4A ANKRD22 MANF FAS SQOR ERH SOCS1 GATA1 RAB13 HSBP1 MAF1 CAPG SRBD1 TTC1 GIMAP4 CARD16 BATF2 PBK FAU NDUFS6 NEIL3 NDUFA6 MFSD2B TMOD1 DDX60 MRPL35 ATP5F1E TSPO2 ANKRD9 RBM7 SUMO2 KLF1 SNRPC SHCBP1 NICOL1 SGIP1 ECHDC1 HMMR XAF1 TRMT10C GNAS POMP SPECC1 LSM1 MRPL52 S100A6 FOXO4 IFI27 LYRM1 VAMP8 PSMA3 STN1 E2F7 TRIM58 ARPC3 COMMD3 BUB1B SIAH2 TRIM21 UBE2T SIL1 NTAN1 LXN SEC61G PML HPR HBD GBP3 CCNE1 ARHGEF12 NDUFC1 FHL2 HP PSME2 MDH1 ZBP1 DBI CD274 ACADS DTNBP1 EIF2S2 CCDC124 C1QC HBQ1 RNF11 GALM BAG1 PDRG1 MPDU1 SNX3 PARK7 APOL2 GSKIP COPS3 DNAJC1 SLC27A2 H2AZ1 RBX1 UBB SLC6A8 NUDT2 TFDP1 CDC34 CEP15 RAMAC GJC2 COA4 OSBP2 OAS2 TMCO1 CXCL3 LAP3 FIS1 SRP14 COMMD1 SAT2 SLAMF7 CDK5 NDUFB5 TTK CIMAP1B DYNLL1 LAMP3 E2F1 MRPS23 NDUFS3 UQCRFS1 JAGN1 GEMIN6 DTL GBP6 SMIM30 VAMP5 PLAC8 TATDN3 NEXN KIFC1 DRC4 HBM LLPH MCUB EIF1B TIMM8B COX6A1 COX7A2L DNAJC7 TMEM208 LAMTOR2 RPS19BP1 PCSK1N GID4 HPRT1 MRPL54 SELENBP1 IFI44 KLC3 UQCRQ CNIH1 RILP MOV10 CENPM ATP5MJ ADIPOR1 RUFY4

Column: pntd.0007764.s003.xlsx-RRup_RRvsNR-up1_2pval0_05_RRvsA-gname
Caption: 193 genes were downregulated during RR in comparison with BR and AT (Fig 1A, **S3**)  1017 RR upregulated genes.Excel spreadsheet.(XLSX)  Click here for additional data file
Genes (1005): MRPL58 UGP2 CWC15 GTF2B CXCL3 CMPK2 CKAP2L S100A4 SAT2 MT1F SRI NDUFA8 CISD2 C4A C1GALT1C1 COXFA4 PRDX1 SHARPIN JTB TMSB10 LLPH DCTPP1 PF4V1 RBMX2 OAZ1 ARHGEF12 SLC4A1 SSBP1 COPS9 COX7C KPTN SEC61B PRR11 CES1 CATSPER1 PRDX6 GALM ATP6V1D PDRG1 IFI27L2 HIGD1A PRDX4 KDSR ASGR2 APTX DCAF6 TATDN3 NDUFB6 NDUFAB1 APOL6 ANXA2 OST4 SF3B5 MYOF CCDC43 ANKRD9 PBX1 NDUFA12 UBE2L3 AP2S1 PSMB5 MAGOH LGALS3BP RARS1 STRADB CNDP2 LY96 BST2 POLL ABRACL GON7 MMADHC KANK2 NDUFB10 TRIP4 ALKBH3 RPS19BP1 COA8 HMBS PSME1 COX6C COL8A2 POLE4 ATP5MK UQCR11 GLRX5 HSBP1 ERH RNF11 SMCO4 GNA12 RNASE2 KLC3 UBXN6 DRC8 ASGR1 FKBP1B RSAD2 RPL21 TMT1B TREML1 TCEAL8 SAC3D1 PSMB4 DYNLL1 MRC2 PLK4 CYCS MTHFD2 MANF C1D MDH1 NUDT1 ROGDI CEP55 NDUFAF1 MCTS1 RIOK3 ASCC2 CDC34 MRPS23 CENPM GPX1 S100A12 PPBP CASP7 PAGE2B RPP25L OBI1 BLVRB LYSMD2 ATP5F1E GSPT1 TUBB2A TMCO1 SNRPG GPR42 MRPL52 ANKRD22 YBEY BPGM CASP1 IFITM1 STAT2 ORMDL2 ETFA TUBB2B GYPB DECR1 EMID1 SDHC HBA1 NMI DRC4 COX7A2L PSMB1 PSMB10 NDC80 MRPL54 YBX3 TCN1 CTSE RANBP10 GBP3 EIF4EBP1 FAU IGF2BP2 SMIM19 ROMO1 MRPS33 RAN CDC26 METTL18 CA2 BLVRA TDRD7 EIF1B GTF3C6 DHFR2 UCHL3 ALAS2 TMEM106C COMMD10 DTNBP1 ELOF1 ESPN LAMTOR2 DNAJA1 NTAN1 EPSTI1 MOV10 RBM7 EGF RNASEH2B MRPL45 CBR1 MBNL3 CAMP ATP5PF TTK GYPC SLC38A5 SUCLA2 TFDP1 TENT5C NUSAP1 FECH PCGF5 CIMAP1B PPA1 PSMG1 MIMS2 RPS11 TAP1 SMTNL1 TNFSF13B RAB13 COX14 H2BC11 RUNDC3A SLC6A9 RGS6 PCSK1N ATF5 WASHC3 GADD45GIP1 GBP1 STRIP2 UBE2N TMEM14B NUB1 PTMS DPCD CENPA ANAPC11 RAMAC CMBL E2F1 COMMD3 XRN1 GLRX PARP9 TRIM10 GMNN KIF23 TEFM TPRKB TXNL4A MRPL11 ATP6V1E1 ASPHD2 CYBB TMC5 COA6 LYL1 KGD4 IFI35 KLHDC7B PSMD14 YBX1 RTP4 HPRT1 TESC DAPP1 GSTO1 CCDC124 ACHE TRMT10C DAD1 LRR1 ATP5ME ENSA RMI2 MRPL27 LSM1 PTPRN DPM2 KRT1 SCARB2 HAVCR2 GLRX2 YPEL4 ATP5MG HEMGN BLOC1S1 FIS1 EPB42 SPATS2L MITD1 MRPS28 RPL36AL PSMC1 ITLN1 EXOC3L1 ATG3 STAC3 PARP11 KARS1 PGGT1B IFIH1 SEC61G SAP18 MT1E NRN1 TOP2A ESPL1 GLRX3 IGBP1 TSPO2 CHN1 SCO2 RPL9 NAT1 PLAC8 NDUFS5 PI3 RGS10 GFUS UQCRB DRG1 RPS12 RNF181 DLD CLNS1A NAA38 RPS24 NOP10 UQCRQ IFIT3 DOHH DLGAP5 TNS1 FGL2 POLR2L HBB ATP5PO PSMG2 TMEM205 MCUB ZMAT2 HMGCL CREG1 BLOC1S2 RAB32 GCH1 NQO1 PSMB9 RTCB MAF1 ANK1 RAB34 NEIL3 DNAJC7 CDC6 MZT2B PDCD1LG2 KLF1 CHCHD1 UBA52 SERPINB2 NDUFAF2 TASL FAXDC2 FCGR1A VBP1 HBD EIF2S2 MYCBP S100A10 PPP1R7 ARHGEF37 ZDHHC19 CEP15 GSKIP RBX1 LIPT1 RIGI SNRPD2 COX16 SEC11A NDUFB9 PLRG1 IL18 XAF1 ISCA2 GGH RPL39 PFDN5 POMP RAD23A IDO1 COMMD8 HMGN2 UROD GBP5 MYL6 BUB1B PSMB2 DGUOK USP18 STX8 TIPE2 SMIM30 ARPC3 PCNA ACOD1 DSCC1 AP1S1 NT5M PSMB3 LIPM VAMP3 GUK1 GID4 TMEM141 SIL1 CALHM6 ALG14 VRK2 STYXL1 SNAPIN ARV1 SHLD1 RAD54L GYPA KIF4A CD59 PYCARD TK1 FUNDC2 RAD51 CDK5 RPL39L TRAFD1 CDC25A KCNJ10 CETP GP9 TRIM21 MPC2 FFAR2 PGRMC1 LHFPL2 ACKR1 CDC20 NCAPH TXN2 XK ATP6V0E1 NDUFB3 C1QC PMVK CLIC1 SSNA1 COX8A MSRB2 POLQ RPS13 MRPL44 CIRSR GCHFR SPTA1 HAGH MYL4 AIM2 ANXA1 NCAPG UQCRFS1 VAMP5 LRMDA MRPL14 PDZK1IP1 GRAMD1B RAP1GAP BBOF1 COMMD4 GJC2 POLR1D P2RY14 NDUFC1 BAG6 GPR84 PBK MRPL22 MKI67 FAHD1 CD52 HIGD2A PSMA4 ZNF622 MYL12B SS18L2 CUEDC2 OAS3 COX7A2 NDUFS3 CHCHD5 ADIPOR1 IGF2BP3 GATA1 STMP1 MRPL35 TIMM8B CETN2 SMIM1 TBCA PSMB6 DYRK3 CMTM2 NDUFS4 FKBP8 MCM10 CMC2 MKRN1 KIF18B SQOR PSMA3 FAM111B CEACAM1 SELENOH TMEM59 SELENBP1 STK3 HMMR CCNA2 RPA3 LXN RPL35A RPS9 SIAH2 ECSIT S100A6 CAPG DTL DMTN PDCD10 TPX2 STIL MED31 COX5B IFIT1B IFI44L UQCRH SRRD SLC27A2 ARLN PF4 PSME2 NDUFS6 C2 RILP EID1 DYNLT1 GTF2E2 OPTN MRPS14 ACTR10 FAS ATP5PB FLVCR2 FAM32A SPECC1 CCNE1 PRKAR2B ATP6V1G1 MXI1 GIMAP4 CA1 C1GALT1 SCARF1 BCCIP ERP29 NFIX TMCC2 NDUFB5 HBQ1 GNG11 HSPB1 CHCHD2 S100A9 RPS29 FBXO7 RNASE3 TRIM22 EMC9 CLU NDUFA1 KYNU CDK1 TLCD4 COX6B1 KEL TMEM258 HBA2 ACAT1 SRP14 RPIA ISG15 OSTC GTF2A2 ZCRB1 MYL12A SYF2 CLEC2B SKA3 TNFAIP6 NT5C3A CTSL ANO5 VWCE GPR146 IFITM3 OR2W3 CENPW PYM1 PLEKHO1 SLC6A12 UBE2L6 MRPL51 HP IFI6 PARP10 NUP37 C1QB SCCPDH ORC1 DCAF12 DPY30 ST6GALNAC4 C1orf122 MELK PPM1A FZD5 BATF2 LY6E COPS4 RCN1 MS4A4A AIDA CISD3 MRPL39 HAUS1 SERPING1 LYSET FCER1G PSMD10 ODC1 TGM2 TRIM58 RUFY4 SUCLG1 C2orf76 TMOD1 GTSE1 SOX6 CRIPT COA3 HPR PLAAT4 CCNB2 TCN2 SLC25A39 NEDD4L PSMA7 TYMS CIAO2B H2AJ PARP14 GPR65 HERC5 HEBP1 STOM EIF2S1 SNRPF DBI LAMP3 MRPL23 CNIH1 GIMAP2 COX6A1 MIIP CLEC4A FABP5 SMIM20 AQP1 ELOB TMEM158 KIF18A RAB3IL1 FERRY3 TNFSF10 BUB1 TTC1 CHPT1 RUMY2 IL27 E2F2 CDCA2 ESCO2 OASL IL1B RHOBTB1 APOL4 DDX60 TRIM69 SDC3 LGALS3 MRPS18A CKS1B ATP5MC3 CIAO2A SMIM24 GBP6 COMMD1 THOC7 UBB BOLA2B GINS1 PSMA5 UBE2F CDKN2C H2AZ1 RPL22L1 VAMP8 CDCA7 SESN3 GTF2F2 IFIT2 APOL2 PTRHD1 ATP5MF LTBP1 RWDD1 BANF1 PSMA1 NDUFB7 GUCY1A1 ESD POLB PLSCR1 DPM1 C4B C18orf21 TWF2 LYRM1 FTL NENF RETN TXN MRPL33 MCM4 MRPL47 TMEM60 MED18 NRGN CLSPN RTRAF GNAS PBDC1 WDFY1 TPGS2 GPN3 SLAMF7 MRPL13 ETHE1 AIF1 SHCBP1 IFI44 CLTA RPF1 JAGN1 COX17 COPS3 GBP4 PROS1 TMEM256 RBM38 DNASE2 ABCG2 RPS15A BCL2L1 DRAP1 BCAM HINT1 YWHAE MFSD2B FRMD3 SPTSSA HBZ SLC6A8 S100A8 MYL6B PRDX5 CDC25C DCUN1D5 SGIP1 PFDN2 RPL24 ATP5PD FHL2 ITGB5 PARK7 TNF SAMHD1 TXNDC17 SPARC SP140 EMC3 PSMD4 CALM2 MRPL15 TYMP NUDT2 FEZ2 GMFG ACADS KIFC1 SRP19 NPC2 APOL3 PCLAF SLPI PLEK2 MYDGF BAG1 TMSB4X TRIAP1 OAS2 LY86 HBM LGALS1 SH3RF2 NPRL3 SNRPB2 FAM89B LSM3 PCMT1 DEPDC1 MGST1 CCNB1 MPDU1 NUCB1 SERF2 DNAJC15 STAT1 AKR1A1 IFIT5 CHMP5 ECHDC1 C1QA UBE2S ANAPC13 TSPAN5 NEXN DOK1 PLGRKT CARD16 CENPE SNRPD1 ATP5MJ FOXO4 PSTPIP2 POLR1H LSM6 CDT1 HPF1 ZBP1 SDSL FBXO9 BPNT1 C3AR1 SPSB1 EXO1 APOL1 BATF3 ATP5F1C GIMAP7 SLC1A5 NEDD8 CD274 KIF11 E2F7 SVBP BCAT1 CDCA5 TMEM101 GEMIN6 B2M RRM2 CKS2 SMOX SPC24 TMEM86B SNRPC MTIF3 BTF3 MIEN1 PSMB8 MAP3K7CL COQ5 OSBP2 TRMT112 DNAJC1 SAMD9L FEN1 KIF15 UBL5 WARS1 CSTA ALDH5A1 CDC45 COX5A PIN4 JOSD2 ZWINT DEPDC1B MRPS11 EIF2B3 MAP10 SNRPE CCL3 MT2A SNCA OMA1 PFDN6 TOMM7 GINS2 MKKS TIFA TMEM219 SOCS1 C14orf119 CAVIN3 ELOC MYL9 SRBD1 PIGC FUOM CYB5A COA4 SFRP2 NDUFB1 PML NDUFA6 GMPR BATF KNL1 BUD31 NICOL1 PSMC2 RPS17 C9orf78 MRPL57 HJURP VCF2 BIRC5 MRPL36 BRK1 BABAM1 RNF10 EVI2A CCDC12 COX7B ETV7 HMGB3 SNX3 GSDMD GBP2 UQCR10 RFXANK TMEM126A FFAR3 AHSP LSM10 TMEM208 MRPS7 KLHDC8A LAP3 CUTC SLAMF8 ASPM IFI27 TIMM10 OAS1 FBXO6 STN1 CST3 SUMO2 TAL1 RNASE1 UBE2T EMC2 CTNNAL1 HDGF CYB561 NBN HDAC8 RNF14 PARL PTTG1 SMIM5 RPL41 SAMD4A FAH CCRL2

Column: pntd.0007764.s004.xlsx-RRdw_RRvsNR-dw1_2pval0_05_RRvsA-ID
Caption: were downregulated during RR in comparison with BR and AT (Fig 1A, S3 and **S4**)  193 RR downregulated genes.Excel spreadsheet.(XLSX)  Click here for additional data file
Genes (189): IRS2 RNF43 SCAI ASTL PACS1 ADGRL1 PLEKHG5 BCL9L EME2 XYLT1 CASS4 ARVCF ASPDH AFDN HOXA5 ATAT1 SYNGAP1 SLC9A3 MADCAM1 MYLK4 SERTAD2 CTH PGCKA1 RAI1 CA14 OBSL1 MLXIP ZDHHC8 CCDC120 ABCB6 ABCA2 CNTNAP1 SAMD10 TANC2 TAS1R3 PGAP2 PRR12 MYH10 PTPN23 SDK2 BHLHE40 COL4A4 CLIP3 CD93 MZF1 CDAN1 DPH1 CIC ZNF662 NRIP2 PLK3 WDR90 SLFNL1 NAA80 TUBGCP6 BTNL9 AHDC1 NPIPA1 ZNF219 OSBPL10 AMZ1 SBF1 COL4A3 SRRM2 KLHL3 HCN3 SGSM1 KCTD19 ARHGEF4 GOLGA8A TMEM132A LAMA5 TNFRSF13C CNTNAP3 SPTBN5 MRNIP SLC5A5 CACNA2D2 SIN3B CUBN ADAM19 PLXNA3 TTC34 ESPNL FAM131B VAMP1 HGSNAT POM121 CNNM3 MAP3K10 NEURL4 SYNPO KLHL17 ZBTB40 RAPH1 KLHL29 SERPIND1 TNS2 LRP2BP TRERF1 PPFIA3 LENG8 ATP2A3 TMPRSS6 DLEC1 CRTC1 GP1BA DIRAS1 NECTIN1 LTK BAIAP3 MEF2D AGAP1 CBX7 PCNX2 GRM2 ITGB4 JMJD7-PLA2G4B FBRSL1 P3H4 RIPK4 FASN MEGF6 RUSF1 SH3D19 CILP CCIN XKRX SKI B3GNT4 BRSK1 THRA ABCC5 PTPRB THBD STXBP1 CDHR1 GIGYF1 ABCB1 HSPG2 MAPK8IP3 RNF44 ABCC10 SPRY1 CTC1 OTUD3 PLCH2 TP53INP2 VIPR1 STARD9 TXNRD3 MICAL3 SLC4A3 PHACTR1 PPIP5K1 GRIN3B SGSM2 FOSL2 RHOF ANO8 PAPLN C1S PI4KA PIGL YES1 FRMD8 WNT1 GOLGA8B PKD1 CYP2D6 ZNF469 ZACN SEMA6C GNAT2 FLT4 WNT10B SPATA25 GAL3ST4 VASN RUBCNL ACACB DNAJB13 TLE3 ZNF713 PTPRS TMC8 SHANK1 DGKD TUB

Column: pntd.0007764.s004.xlsx-RRdw_RRvsNR-dw1_2pval0_05_RRvsA-gname
Caption: were downregulated during RR in comparison with BR and AT (Fig 1A, S3 and **S4**)  193 RR downregulated genes.Excel spreadsheet.(XLSX)  Click here for additional data file
Genes (189): DPH1 HSPG2 IDS CBX7 MYLK4 GRIN3B MAP3K10 PGAP2 SEMA6C CASS4 SLFNL1 XKRX ASPDH PLXNA3 HOXA5 GNAT2 PPIP5K1 RUSF1 ESPNL DNAJB13 COL4A4 ZNF469 RNF44 ABCA2 JMJD7-PLA2G4B PLCH2 ACACB WDR90 PIGL SYNPO OTUD3 SPATA25 RIPK4 ZNF219 CYP2D6 SPRY1 DIRAS1 ZACN FBRSL1 NEURL4 GP1BA RAPH1 ZNF662 ASTL TMPRSS6 RHOF PCNX2 DLEC1 CNNM3 B3GNT4 CLIP3 AFDN KCTD19 CIC SGSM2 MLXIP VAMP1 ZBTB40 SDK2 MZF1 GOLGA8A MRNIP CD93 LTK SERTAD2 PRR12 IRS2 THRA C1S NPIPA1 COL4A3 RAI1 PLK3 SLC9A3 SERPIND1 BCL9L FLT4 SRRM2 RUBCNL VIPR1 SAMD10 SIN3B PACS1 CA14 CNTNAP3 ADGRL1 MYH10 GOLGA8B BHLHE40 ATP2A3 THBD TLE3 MEF2D AGAP1 CNTNAP1 OBSL1 LENG8 CDAN1 CTH ADAM19 SYNGAP1 ARVCF TP53INP2 TNFRSF13C POM121 TUB MAPK8IP3 STARD9 LRP2BP CRTC1 P3H4 ABCC5 AMZ1 WNT10B TANC2 ABCB1 EME2 FAM131B SLC4A3 CUBN CTC1 PTPN23 ZDHHC8 MICAL3 TNS2 OSBPL10 SKI FASN CDHR1 PGCKA1 KLHL17 PI4KA SGSM1 KLHL29 BRSK1 AHDC1 XYLT1 GIGYF1 NECTIN1 PKD1 SCAI CCDC120 TAS1R3 PTPRB PLEKHG5 CCIN GAL3ST4 CACNA2D2 DGKD SHANK1 TMEM132A TTC34 SBF1 ANO8 PHACTR1 ABCC10 TMC8 STXBP1 PPFIA3 SLC5A5 GRM2 YES1 TXNRD3 RNF43 SPTBN5 ITGB4 PTPRS MADCAM1 HCN3 KLHL3 TRERF1 ARHGEF4 BAIAP3 ATAT1 BTNL9 TUBGCP6 WNT1 FOSL2 LAMA5 CILP ABCB6 HGSNAT SH3D19 FRMD8 NRIP2 ZNF713 MEGF6 PAPLN VASN
